Paper: PMC2999591
Source: Rummagene, which extracts columns of genes from supplementary tables. Genes are given as human symbols even where the study used another organism, and not in the table's order.

Column: 1756-9966-29-146-S1.XLS-Table_1-Unnamed_5
Caption: in PubMed was searched using keywords [e.g., ("HBV" [title] OR "hepatitis B" [title] AND ("**1**)  Additional file 1Additional Tables. Table S1. Total interactions between HBV and human proteins catalogued from related literature. The meaning of each is as follows: Pubmed_ID: PubMed article ID. HBV_gene_mention: HBV gene name appeared in the sentence. HBV_gene: the HBV gene after standardization. verb_mention: the meaning of the verb or verb noun such as heavier appeared in the sentence. verb: the verb after standardization. human_gene_mention: human gene names appeared in the sentence. human_official_gene_symbol: the human gene after standardization. human_gene_entrez_ID: standardization of the ID of the human gene. human_official_gene_description: standardization of the description of the human gene. sentence: the key sentence. PubMed_link: PubMed abstract link. Additional file 1, Table S2. Listing and Distribution of Keywords Associated with the HBV Human Protein Interaction Database. Statistical analysis of interaction verb and calculation of the proportion of each verb. Additional file 1, Table S3. Listing of human proteins interacting with more than one viral protein. Additional file 1, Table S4. Listing of HHBV-HHBV protein- protein interactions. Interacting human proteins are referenced with their cognate NCBI gene name (columns 1 and 2). These physical and direct binary protein-protein interactions were retrieved from the BIND, BioGRID, DIP, GeneRIF, HPRD, IntAct, MINT, and Reactome databases. Interaction type (6 = KEGG database,7 = text mining,8 = homology). Additional file 1, Table S5. Hepatocellular carcinoma-associated proteins (HHCC) catalogued from related literature. Additional file 1, Table S6. Listing of HHBV- HHCC. HHBV: HBV-interacting proteins. HHCC: liver cancer-related genes. HHBV- HHCC: overlap. Additional file 1, Table S7A. Distribution of cellular component Gene Ontology terms associated with HBV-human protein interactions. Additional file 1, Table S7B. Distribution of biological process Gene Ontology terms associated with HBV-human protein interactions Additional file 1, Table S7C. Distribution of molecular function Gene Ontology terms associated with HBV-human protein interactions Additional file 1, Table S8. Functional analysis of the HHBV distribution and enrichment in cellular pathways using KEGG annotations  Click here for file
Genes (98): ACO1, AIP, AKT1, ALB, ANGPT2, AR, ATF3, ATF6, CALR, CD44, CD81, CDK2, CDK4, CDKN1A, CDKN2A, CHEK1, CREB1, CSNK2A1, CYP7B1, DDB1, DDB2, DNAJB1, DNMT1, DNMT3A, E2F1, ELK1, ERCC2, ERCC3, ERN1, FADD, FANCD2, FLT4, GAPDH, GTF2B, HDAC1, HDAC2, HMOX1, HNF4A, HSP90B1, HSPA5, IFNA1, IGFBP3, IL10, IL18, IL2, IL5, IL6, ISG15, JUN, LAMTOR5, MAP2K4, MAP3K1, MAPK8, MAPK9, MAZ, MDM2, MMP3, MMP9, MSH6, MTA1, MYC, MYD88, MYOD1, NFATC2, NFKB1, POLR2E, PPARG, PSMA7, PSMC1, PTEN, PTGS2, PTK2, PTPN3, RAD52, SDC4, SERPINC1, SGSM3, SKP2, SLC25A23, SMYD3, SRC, SREBF1, SRF, SRPK1, SRPK2, STAT1, STAT3, TM4SF4, TNF, TNFRSF10B, TNFRSF1A, TNFSF10, TP53, VBP1, VEGFA, VWCE, XBP1, ZFP90

Column: 1756-9966-29-146-S1.XLS-Table_1-Unnamed_6
Genes (146): ACO1, ACTN1, AIP, AKT1, ALB, ANGPT2, AR, ATF2, ATF3, ATF6, BAX, BHMT2, CALR, CASP3, CCN2, CCNB1, CCND1, CCR5, CD44, CD81, CDK2, CDK4, CDKN1A, CDKN2A, CHEK1, CHUK, COL1A1, CREB1, CREM, CSNK2A1, CTNNB1, CYP7B1, DBI, DDB1, DDB2, DNAJB1, DNMT1, DNMT3A, E2F1, EEF2, ELK1, ERCC2, ERCC3, ERN1, FADD, FANCD2, FAS, FASLG, FETUB, FGB, FLT4, FOS, FOXM1, GAPDH, GSK3B, GTF2B, HDAC1, HDAC2, HIF1A, HMOX1, HNF4A, HSP90B1, HSPA1A, HSPA5, ID1, IFNA1, IGF1R, IGFBP3, IL10, IL18, IL1B, IL2, IL5, IL6, INSL3, ISG15, JAG1, JUN, LAMTOR5, MAP2K4, MAP3K1, MAPK1, MAPK8, MAPK9, MAZ, MDM2, MIF, MMP2, MMP3, MMP9, MPDU1, MRPL41, MSH6, MT2A, MTA1, MYC, MYD88, MYOD1, NFATC2, NFKB1, NFKBIA, POLG, POLR2E, PPARG, PPP2CA, PRKAR1A, PRKAR2A, PSMA7, PSMC1, PTEN, PTGS2, PTK2, PTPN3, RAD52, RXRA, SDC4, SERPINC1, SGSM3, SKP2, SLC25A23, SMYD3, SP1, SRC, SREBF1, SRF, SRPK1, SRPK2, STAT1, STAT3, STAT5B, TERT, TGFB1, TM4SF4, TNF, TNFRSF10B, TNFRSF1A, TNFSF10, TP53, TPSB2, UGT1A9, VBP1, VEGFA, VWCE, WNT5A, XBP1, ZFP90

Column: 1756-9966-29-146-S1.XLS-Table_3-Unnamed_3
Genes (5): CDKN1A, E2F1, IFNA1, NFKB1, TP53

Column: 1756-9966-29-146-S1.XLS-Table_4-Table_4_List_of_HHBV_HHBV_protein-_protein_interactions
Genes (119): ACO1, AKT1, ALB, ANGPT2, ATF2, ATF3, ATF6, BAX, BHMT2, CASP3, CCN2, CCNB1, CCND1, CCR5, CD44, CD81, CDK2, CDK4, CDKN1A, CDKN2A, CHEK1, CHUK, COL1A1, CREB1, CREM, CSNK2A1, CTNNB1, CYP7B1, DBI, DDB1, DDB2, DNMT1, DNMT3A, E2F1, EEF2, ELK1, ERCC3, FADD, FAS, FASLG, FETUB, FGB, FLT4, FOS, FOXM1, GAPDH, GSK3B, GTF2B, HDAC1, HDAC2, HIF1A, HMOX1, HNF4A, HSP90B1, HSPA5, ID1, IGFBP3, IL10, IL18, IL1B, IL2, IL5, IL6, ISG15, JAG1, JAK3, JUN, MAP2K4, MAP3K1, MAPK1, MAPK8, MAPK9, MAZ, MDM2, MMP2, MMP3, MMP9, MPDU1, MRPL41, MSH6, MT2A, MTA1, MYC, MYD88, NFATC2, NFKB1, NFKBIA, PPARG, PPP2CA, PRKAR2A, PSMA7, PSMC1, PTEN, PTGS2, PTK2, RAD52, RXRA, SDC4, SERPINC1, SKP2, SLC25A23, SOAT1, SP1, SRC, SREBF1, SRF, STAT1, STAT3, STAT5B, TERT, TGFB1, TNF, TNFRSF10B, TNFSF10, TP53, UGT1A8, VEGFA, WNT5A, XBP1

Column: 1756-9966-29-146-S1.XLS-Table_4-Unnamed_1
Genes (120): ACTN1, AKT1, ALB, ANGPT2, ATF2, ATF3, ATF6, BAX, BHMT2, CASP3, CCN2, CCND1, CCR5, CD44, CDK2, CDK4, CDKN1A, CDKN2A, CHEK1, CHUK, COL1A1, CREB1, CREM, CSNK2A1, CTNNB1, CYP7B1, DBI, DDB2, DNAJB1, DNMT1, DNMT3A, E2F1, EEF2, ELK1, ERCC2, ERCC3, ERN1, FADD, FAS, FASLG, FGB, FLT4, FOS, FOXM1, GAPDH, GSK3B, GTF2B, HDAC1, HDAC2, HIF1A, HMOX1, HNF4A, HSP90B1, HSPA5, IL10, IL18, IL1B, IL2, IL5, IL6, INSL3, ISG15, JAG1, JAK3, JUN, LAMTOR5, MAP2K4, MAP3K1, MAPK1, MAPK8, MAPK9, MAZ, MDM2, MIF, MMP2, MMP3, MMP9, MPDU1, MSH6, MT2A, MTA1, MYC, MYD88, NFATC2, NFKB1, NFKBIA, PPARG, PPP2CA, PRKAR2A, PSMA7, PSMC1, PTEN, PTGS2, PTK2, PTPN3, RAD52, RXRA, SERPINC1, SKP2, SLC25A23, SMYD3, SOAT1, SP1, SRC, SREBF1, SRF, SRPK2, STAT1, STAT3, STAT5B, TERT, TGFB1, TM4SF4, TNFRSF10B, TNFRSF1A, TP53, VBP1, VEGFA, WNT5A, XBP1

Column: 1756-9966-29-146-S1.XLS-Table_5-Unnamed_4; 1756-9966-29-146-S1.XLS-Table_6-Unnamed_2
Genes (644): A2M, ABCB1, ABCB11, ABCB4, ABCB6, ABCB7, ABCC2, ABCC3, ABCC5, ABCG2, ACE, ACKR1, ACP1, ACR, ACSL4, ACSS2, ACTB, ADAM17, ADCY7, ADH1B, ADH1C, ADM, AFP, AGT, AIFM1, AKR1A1, AKR1B1, AKR1C2, AKT1, ALB, ALDH2, ALDH3A1, ALPP, AMACR, AMBP, ANG, ANGPT2, ANO1, ANXA2, APBA1, APBA2, APC, AR, ARHGAP24, ARHGAP5, ARHGEF7, ARID4B, ATF6, ATN1, AURKA, AVP, AXIN1, B2M, B3GAT1, BAD, BAK1, BAX, BCKDHB, BCL2, BDNF, BLZF1, BNIP3L, BNIPL, BRCA1, BRCA2, BRD2, BSG, BTG3, C2, C3, C4A, CALR, CASP1, CASP2, CASP3, CASP8, CASP8AP2, CASR, CAT, CCDC22, CCL14, CCL16, CCL19, CCL2, CCL20, CCL3, CCL4, CCL5, CCNA2, CCNB1, CCND1, CCND3, CCNE1, CCR1, CCR2, CCR5, CCR6, CCRL2, CCT3, CD177, CD24, CD28, CD34, CD38, CD4, CD40, CD40LG, CD44, CD68, CD69, CD80, CD81, CD82, CD83, CD86, CD8A, CDC37, CDH13, CDHR2, CDK2, CDK4, CDK5R1, CDK6, CDKN1A, CDKN2A, CDKN2B, CDKN2C, CEACAM1, CES1, CFB, CHL1, CHRM1, CISH, CLIC1, CLTC, CNR1, COL18A1, COMT, COPS5, CP, CPA1, CREB1, CREM, CRHR2, CRYL1, CSE1L, CSF1, CSF3, CSTB, CTAG1B, CTAG2, CTLA4, CTNNA1, CTNNB1, CTNNBIP1, CTSB, CTSD, CTTN, CX3CL1, CX3CR1, CXCL10, CXCL12, CXCL8, CXCR3, CXCR4, CYCS, CYLD, CYP17A1, CYP1A1, CYP1A2, CYP2A6, CYP2B6, CYP2C19, CYP2D6, CYP2E1, CYP3A4, CYP3A5, CYREN, DCT, DDIT3, DDX3X, DEFA1, DKK1, DLGAP5, DLK1, DLL1, DNAH8, DNMT1, DNMT3B, DNTT, DPYD, DR1, DSG3, DUSP1, E2F1, EBAG9, ECHS1, EDC4, EGF, EGFR, EIF3I, ELANE, ELL, ENG, EP300, EPAS1, EPCAM, EPHX1, EPO, ERBB2, ESR1, EVL, EXOSC6, EZH2, F13A1, F3, FABP1, FADD, FANCA, FAS, FASLG, FASN, FBF1, FBN2, FGF19, FGF2, FGFR4, FGG, FHIT, FLT1, FLT4, FN1, FOXP3, FTL, FUCA1, FUT1, FUT2, FZD7, GAGE1, GAPDH, GC, GHR, GJB2, GLUL, GMNN, GNAS, GNMT, GNRH1, GOLM1, GPC3, GPX1, GRN, GSK3B, GSR, GSTA1, GSTA4, GSTM1, GSTM3, GSTP1, GSTT1, GYPC, GZMA, GZMB, H4C16, HAL, HAVCR1, HDAC1, HDAC9, HDGF, HEPN1, HFE, HGF, HIF1A, HLA-A, HLA-B, HLA-DQA1, HLA-DRB1, HLA-E, HMBS, HMGA1, HMOX1, HNF1A, HNF4A, HP, HPSE, HSP90AA1, HSPA4, HSPA5, HSPA8, HSPA9, HSPB1, HSPD1, HSPG2, HTATIP2, HTT, ICAM1, ID1, ID2, IDO1, IFNA1, IFNAR1, IFNAR2, IGF1, IGF1R, IGF2, IGF2R, IGFBP1, IGFBP3, IL10, IL18, IL1B, IL2, IL24, IL32, IL4, IL5, IL6, IL7, ILK, ING1, INS, INSR, IQGAP2, IRF1, ITGA5, ITGAV, ITIH2, JAK2, JUN, JUP, KCNJ5, KDR, KISS1, KIT, KITLG, KLF6, KLRD1, KLRK1, KRAS, KRT1, KRT14, KRT18, KRT19, KRT20, KRT3, KRT5, KRT7, KRT8, LAPTM4B, LAPTM5, LBR, LEPR, LIF, LIPH, LPA, LRRC23, LTA, LYVE1, MAD2L2, MAGEC2, MALT1, MANEA, MAP2K1, MAP2K6, MAP3K1, MAPK1, MAPK10, MAPK3, MAPK8, MAPK9, MAT1A, MAT2A, MBP, MCHR2, MCL1, MCM7, MDM2, MEGF6, MET, MGAT5, MGMT, MIA, MIB1, MICA, MKI67, MLC1, MLH1, MME, MMP1, MMP11, MMP2, MMP3, MMP7, MMP9, MMRN1, MRC1, MRPL28, MSH2, MSH6, MT1A, MT1E, MT3, MTA1, MTHFR, MTX1, MUC1, MUC7, MUTYH, MYBL2, MYC, NAAA, NAT2, NCAM1, NDRG1, NEU1, NFASC, NFKBIA, NGF, NGFR, NKX2-1, NLRP3, NME1, NOS3, NOVA2, NPM1, NQO1, NR3C1, NR3C2, NRAS, NRP1, NUDT6, OGG1, OPN1MW, OPN1SW, OSGIN1, OSTC, OTOR, PARP1, PCLAF, PCNA, PDCD4, PDGFRB, PDIA3, PDPK1, PDXP, PEBP1, PECAM1, PEG10, PES1, PGR, PI3, PIK3CA, PLAT, PLAU, PLXNA2, PML, POMGNT2, POSTN, PPA1, PPARA, PPARG, PPIG, PPP1R12C, PRB3, PRDM2, PRKG1, PRL, PROM1, PSMB8, PSMC1, PSMC4, PSMC5, PSMD2, PSMD3, PTCRA, PTEN, PTGS2, PTK2, PTPA, PTPN1, PTPN11, PTPN13, PTPRC, PTPRE, PTTG1, PXN, RAF1, RAPH1, RASSF1, RB1, REG3A, RELA, REN, RFC4, RHOD, RHOH, RLN2, RNF112, ROBO1, RPL22, RPL41, RPLP0, RPS5, RPSA, RTN4, RUNX3, S100A11, S100A6, SDC1, SEA, SERPINA1, SERPINA7, SERPINB2, SERPINC1, SERPINE1, SETD2, SFRP1, SGSM3, SHBG, SIRPA, SKP2, SLC10A4, SLC17A5, SLC25A1, SLC25A13, SLC25A3, SLC25A5, SLC4A1, SLC4A3, SLC5A5, SLCO1B1, SLCO1B3, SMAD4, SMG1, SMN1, SMUG1, SMYD3, SOAT1, SOCS1, SOCS3, SOD1, SOD2, SPARC, SPEN, SPINK1, SPINT2, SPP1, SRC, SRD5A2, SRL, SSTR1, SSTR2, SSTR3, SSTR4, SSTR5, ST6GALNAC4, STARD13, STARD8, STAT1, STAT2, STAT3, STMN1, STOML3, SULF1, SULF2, SYK, SYNM, TAT, TBP, TCEAL1, TEAD1, TENM1, TERF1, TERT, TF, TFF2, TFF3, TFPI, TFPI2, TFR2, TFRC, TG, TGFA, TGFB1, TGFB2, TGFBR2, TGM2, THBD, THPO, THY1, TIE1, TIMM8A, TIMP1, TIMP3, TLR1, TMX1, TNF, TNFRSF10A, TNFRSF10B, TNFRSF13B, TNFRSF18, TNFRSF25, TNFRSF8, TNFSF10, TNFSF11, TNFSF14, TOP2A, TP53, TPX2, TRADD, TRIM63, TSPAN1, TXK, TXN, TXNIP, TYMP, TYMS, UBE2B, UBE2L3, UBTF, UGT1A7, UROD, VEGFA, VIM, VIPR1, VPS53, VTN, VWF, WDTC1, WFDC1, WT1, XAF1, XCL1, XDH, XIAP, XPO1, XRCC1, XRCC3, YWHAZ, YY1AP1, ZHX2, ZNF135, ZNF331, ZNF77

Column: 1756-9966-29-146-S1.XLS-Table_6-Table_6_Listing_of_HHBV-_HHCC
Genes (145): ACO1, ACTN1, AIP, AKT1, ALB, ANGPT2, AR, ATF2, ATF3, ATF6, BAX, BHMT2, CALR, CASP3, CCN2, CCNB1, CCND1, CCR5, CD44, CD81, CDK2, CDK4, CDKN1A, CDKN2A, CHEK1, CHUK, COL1A1, CREB1, CREM, CSNK2A1, CTNNB1, CYP7B1, DBI, DDB1, DDB2, DNAJB1, DNMT1, DNMT3A, E2F1, EEF2, ELK1, ERCC2, ERCC3, ERN1, FADD, FANCD2, FAS, FASLG, FETUB, FGB, FLT4, FOS, FOXM1, GAPDH, GSK3B, GTF2B, HDAC1, HDAC2, HIF1A, HMOX1, HNF4A, HSP90B1, HSPA1A, HSPA5, ID1, IFNA1, IGF1R, IGFBP3, IL10, IL18, IL1B, IL2, IL5, IL6, INSL3, ISG15, JAG1, JUN, LAMTOR5, MAP2K4, MAP3K1, MAPK1, MAPK8, MAPK9, MAZ, MDM2, MIF, MMP2, MMP3, MMP9, MPDU1, MRPL41, MSH6, MT2A, MTA1, MYC, MYD88, MYOD1, NFATC2, NFKB1, NFKBIA, POLG, POLR2E, PPARG, PPP2CA, PRKAR1A, PRKAR2A, PSMA7, PSMC1, PTEN, PTGS2, PTK2, PTPN3, RAD52, RXRA, SDC4, SERPINC1, SGSM3, SKP2, SLC25A23, SMYD3, SP1, SRC, SREBF1, SRF, SRPK1, SRPK2, STAT1, STAT3, STAT5B, TERT, TGFB1, TM4SF4, TNF, TNFRSF10B, TNFRSF1A, TNFSF10, TP53, UGT1A9, VBP1, VEGFA, VWCE, WNT5A, XBP1, ZFP90

Column: 1756-9966-29-146-S1.XLS-Table_6-Unnamed_4
Genes (76): AKT1, ALB, ANGPT2, AR, ATF6, BAX, CALR, CASP3, CCNB1, CCND1, CCR5, CD44, CD81, CDK2, CDK4, CDKN1A, CDKN2A, CREB1, CREM, CTNNB1, DNMT1, E2F1, FADD, FAS, FASLG, FLT4, GAPDH, GSK3B, HDAC1, HIF1A, HMOX1, HNF4A, HSPA5, ID1, IFNA1, IGF1R, IGFBP3, IL10, IL18, IL1B, IL2, IL5, IL6, JUN, MAP3K1, MAPK1, MAPK8, MAPK9, MDM2, MMP2, MMP3, MMP9, MSH6, MTA1, MYC, NFKBIA, PPARG, PSMC1, PTEN, PTGS2, PTK2, SERPINC1, SGSM3, SKP2, SMYD3, SOAT1, SRC, STAT1, STAT3, TERT, TGFB1, TNF, TNFRSF10B, TNFSF10, TP53, VEGFA
